Paper: PMC3739743
Gene lists read by software from the paper's tables and supplementary files (Rummagene). Names were converted to human gene symbols, whatever the organism studied; row order is not kept.

Column: pone.0071627.s003.xlsx-Table_S3-Unnamed_1
Caption: than any other hit. Single best IDs for each analysis are presented in Tables S2&**S3**  Summary of all unequivocally identified proteins that differed among six base physiological states of hibernation and the Fall Transition in 13-lined ground squirrels.(XLSX)  Click here for additional data file
Genes (34): HSPA4L DPYSL3 SLC25A10 MAP2K2 DLG4 GAP43 PAFAH1B2 TUBA1C MBP CFL1 ATP6V1B2 DPYSL2 NEFH PLCXD3 EEF1G TALDO1 PCCA RAB3A SYN2 TUBB2A DNM1L STMN1 PSMA3 SRI DNM1 PREP MAP2K1 TUBA1A TUBB4B USP5 SNAP25 HMGB1 NDRG2 PURA

Column: pone.0071627.s002.xlsx-Table_S2-Unnamed_1
Caption: intensity than any other hit. Single best IDs for each analysis are presented in **Tables S2**  Summary of all unequivocally identified proteins that differed among six base physiological states of hibernation in 13-lined ground squirrels.(XLSX)  Click here for additional data file
Genes (34): PURA MAP2K1 TUBB2A LDHB ATP6V1B2 PAFAH1B2 GFM1 SRI MAP2K2 CORO1A DPYSL2 DNM1 SLC25A10 USP5 DPYSL3 TUBA1A DLG4 CFL1 TUBA1C DNM1L NEFH PREP STMN1 SYN2 TALDO1 NDRG2 HMGB1 MBP TUBB4B PLCXD3 ACO2 RAB3A PCCA SNAP25
